Paper: PMC13808926
Gene lists read by software from the paper's tables and supplementary files (Rummagene). Names were converted to human gene symbols, whatever the organism studied; row order is not kept.

Column: Table1.xlsx-Sheet1-Analyte
Genes (5): FGF23, FGF7, IGF1, CD274, SPARC
